Paper: PMC4046823
Source: Rummagene, which extracts columns of genes from supplementary tables. Genes are given as human symbols even where the study used another organism, and not in the table's order.

Column: 12864_2014_Article_5674.nxml--Name_of_TF
Caption: SUMO-1 peaks, and number of TFBS, was designed to predict SUMO-1 targeted TFs. Table **6**  Potential SUMO-1 TF listELK1E2FNFYCREBCETS1P54SP1STAT1AHREGR1YY1hRFX1NSCL1AP-2
Genes (9): AHR CREB1 EGR1 ELK1 NHLH1 SP1 STAT1 TFAP2A YY1
